Paper: PMC12222015
Gene lists read by software from the paper's tables and supplementary files (Rummagene). Names were converted to human gene symbols, whatever the organism studied; row order is not kept.

Column: 41586_2025_8868_MOESM1_ESM.pdf-2-Unnamed_0
Genes (5): RPS28, RPS25, RPS20, RPS29, RPS17
